Gene lists read by software from the paper's tables and supplementary files (Rummagene). Names were converted to human gene symbols, whatever the organism studied; row order is not kept.

Genes (69): AHI1 ANXA3 ARID5B ARL15 ATP6V0A1 BMP2K C6orf89 CAVIN1 CBFA2T3 CD164 CD52 CD84 CDC42 CENPS COLGALT2 CPED1 CREG1 DDIT4 EPB41 FAM117A GALM GLUL HDAC11 HEPH HNRNPLL HSPG2 ID3 KCNH2 KRABD3 KRT8 LAPTM5 LMO2 LRRC61 MAD2L2 MSN MTCH1 MTHFR MYB MYC NARS1 NAT10 NEDD4L NFE2 NPL PIEZO1 PIM1 PMAIP1 PSTPIP2 PTP4A2 RAB31 RALBP1 RCSD1 SH3BGRL3 SPTA1 ST8SIA6 STAT3 STAT5A STAT5B STMN1 STXBP5 TCF4 TEAD3 TRIM44 TSEN15 VAPA VIM ZMYND8 ZNF276 ZNF398
Column: NIHMS1544763-supplement-4.xlsx-local_hits_99_9-gene_names
Caption: dCas9-KRAB caused a significant change of expression of a direct gene target (Figures S1B–S1D; **Table S3**)

Genes (315): ABRAXAS1 AGAP3 AGTRAP AHNAK AIG1 ALAS2 ALG3 ANAPC13 ANTKMT ANXA1 ANXA2 AP1S1 APOC1 APOE ARHGAP6 ARHGDIB ARPC2 ASIC4 ATG4A ATP23 ATP5MC1 B4GALT5 BCL7C BEX2 BEX4 BHLHE40 BICD1 BID BLVRB BMX BOLA3 BST2 C12orf75 C1QBP CAPG CARM1 CASP7 CAV2 CAVIN1 CBL CCDC85B CCND1 CD164 CD24 CD320 CD3D CD52 CD84 CDC42BPA CDC42EP4 CELF2 CFAP298 CFAP97 CHCHD2 CIB1 CLIC1 CMTM6 CNKSR3 CNN2 COLGALT2 COMTD1 CPED1 CPOX CR1L CRYM CTNNBIP1 CTSH CYBA CYCS DBI DDX21 DERA DFFA DHRS9 DLK1 DOCK6 DSTN DUT EBNA1BP2 EBPL EIF2B3 ELMO2 EMP3 ENKD1 EPHB6 ERMAP ETV4 FABP5 FAM178B FAM89A FBL FBXO6 FCGR2A FEZ1 FLNA FNBP1 FNDC3B FNTA FTH1 FYB1 GAD1 GAL GALM GALNT1 GAR1 GDF15 GLUL GMFG GPX4 GSDMC GYPA GYPB GYPC GYPE H1-2 H2AC25 H2AZ2 H3-3A H3-3B HAGHL HBA1 HBA2 HBE1 HBG1 HBG2 HBQ1 HBZ HDDC2 HEMGN HES6 HINT1 HLA-E HMBS HMGN1 HMGN3 HNRNPK ID1 ID3 IGFBP4 IL40 INSIG1 INTS10 IRF2BP2 KCNH2 LAPTM4B LAPTM5 LGALS1 LRFN4 LSM7 LY6E LYAR LYRM7 MAF1 MALT1 MAP2K2 MARCKSL1 MBNL1 MCAM MCRIP2 MDK MIF MLLT3 MPC2 MPP1 MRPL16 MRPL36 MRPS12 MRPS21 MRPS26 MSN MYC MYL4 MYL6 NAA10 NARF NBPF1 NDUFB2 NEK6 NHP2 NME4 NMU NOP16 NPW NTS OAZ1 OCEL1 ODC1 PCBP2 PDE4DIP PDZD8 PEX13 PFDN5 PITX1 PKLR PKM PLCL1 PLPPR3 POLR1G PPIF PPOX PPP1R15A PRKAR2B PRKCB PRMT1 PRP4K PSENEN PTGES3 PTMA PTTG1IP PYCARD RAB31 RALBP1 RANBP1 RCC2 RELN RESF1 RHCE RHD RHOBTB3 RHOG RILPL2 RIPK2 RNF130 RNF24 RPL34 RPL35A RPL7A RPS12 RPS13 RPS2 RPS20 RPS23 RTN4 S100A11 S100A13 SACK1A SAMSN1 SCAND3 SDF2L1 SERPINH1 SH3BGRL3 SIGLEC6 SLC19A1 SLC25A17 SLC25A22 SLC25A37 SLC27A2 SLC2A1 SLC30A10 SLC35F2 SLC35G1 SLC39A8 SLC40A1 SLC7A8 SLC9D1 SMAGP SMAP2 SMIM3 SNRPF SNU13 SNX5 SNX9 SOCS2 SOWAHC SOX4 SPN SQLE SRM SRSF2 ST6GALNAC1 STING1 SYNGR1 TAC3 TAGLN2 TALDO1 TBPL1 TBX1 TESC TESMIN TEX264 TGM5 THSD1 TIMM10B TIMM13 TIMM44 TIMP1 TMSB10 TMSB4X TNFRSF1A TOP2B TPD52L1 TPT1 TRIM27 TRIM44 TRIM58 TRMT2A TRUB2 TUBA4A TUBB6 TXNDC12 TXNDC17 TXNL4A UBA52 UBAC1 UROD VAPA VCL VIM VMP1 YDJC YES1 ZMYND8 ZNF101 ZNF593 ZNF706
Column: NIHMS1544763-supplement-4.xlsx-Global_hits-gene_names
Caption: dCas9-KRAB caused a significant change of expression of a direct gene target (Figures S1B–S1D; **Table S3**)

Genes (33): ALAS2 APOC1 APOE BLVRB BST2 CD24 CR1L FAM178B FTH1 FYB1 GDF15 GYPA GYPB GYPC GYPE HBA1 HBE1 HBG1 HBG2 HBZ HEMGN LGALS1 PITX1 PYCARD RHCE S100A11 SACK1A SH3BGRL3 SLC25A37 SMIM3 TMSB10 VAPA VIM
Column: NIHMS1544763-supplement-4.xlsx-Significant_hits_in_network-Genes
Caption: dCas9-KRAB caused a significant change of expression of a direct gene target (Figures S1B–S1D; **Table S3**)

Genes (29): AREG ARG2 ARHGDIB ARL15 CHST2 CLCA1 CORO1A CPXM1 CYTIP DLC1 ENC1 H2BC21 H2BC5 HBG1 HBG2 HDAC7 HSPB3 IGFBP2 IL18R1 KLRC3 MT2A NES PHF6 PPP6R2 SIGLEC10 SIGLEC6 TBPL1 TNNT1 ZNF280A
Column: NIHMS1544763-supplement-5.xlsx-ARL15_Combined-ARL15_Combined_sgRNA; NIHMS1544763-supplement-5.xlsx-ARL15_Individual-ARL15_sgRNA-1; NIHMS1544763-supplement-5.xlsx-ARL15_Individual-ARL15_sgRNA-2; NIHMS1544763-supplement-5.xlsx-ARL15_Individual-ARL15_sgRNA-3; NIHMS1544763-supplement-5.xlsx-ARL15_Individual-ARL15_sgRNA-4; and 6 more
Caption: secondary hits are consistent with those obtained from bulk RNA-seq validation experiments (Figure S1G; **Table S4**)

Genes (1347): ABCB10 ABCB6 ABCC4 ABCG2 ABHD2 ABHD5 ABHD8 ABLIM1 ACAD10 ACADSB ACAT2 ACE ACER3 ACKR2 ACOXL ACP3 ACP5 ACSL4 ACSL6 ACTG1 ACTN1 ADA ADAM19 ADAM8 ADAMTS1 ADAMTS9 ADAMTSL4 ADGRB3 ADGRE5 AGAP1 AGFG1 AGPAT1 AGPAT4 AHI1 AHNAK AIDA AK6 AKAP1 AKAP13 AKAP17A AKAP19 AKR1C1 AKR1C2 ALAD ALAS2 ALDH1L2 ALG10B AMDHD2 AMMECR1 ANGPT1 ANK1 ANKH ANKRD26 ANKRD27 ANKRD28 ANKRD33B ANKRD50 ANKRD55 ANKRD9 ANKS6 ANO10 ANPEP ANTXR2 ANXA2R ANXA3 ANXA4 AP1S1 APLNR APOBR APOC1 APOL4 AQP1 AQP3 ARAP3 AREG ARF4 ARHGAP17 ARHGAP21 ARHGAP22 ARHGAP25 ARHGDIB ARHGEF2 ARHGEF3 ARHGEF40 ARID4A ARL10 ARL13B ARL6IP1 ARL6IP5 ARMC9 ARMCX3 ARPC2 ARRB2 ARRDC3 ARRDC4 ARVCF ASAH1 ASF1A ASF1B ASH2L ASIC1 ASIC4 ASNS ASPNAT ASRGL1 ATF2 ATOSB ATP11A ATP23 ATP2B4 ATP5MC2 ATP5PD ATP6V1A ATP7B ATP8B1 ATP8B3 ATPAF1 B3GNT2 BAIAP2 BATF BBS12 BCAN BCL2L11 BCL7C BEST1 BEX2 BEX4 BLACAT1 BLVRA BLVRB BMF BNIP3L BOD1 BPGM BST2 BTBD2 BTG1 BTG2 C10orf71 C11orf21 C12orf75 C1GALT1 C21orf58 C2orf76 C3 C5orf58 CAB39 CAB39L CACNA2D2 CAMK1 CAMSAP2 CAPG CAPRIN2 CAPZA2 CARHSP1 CASP3 CASS4 CAVIN1 CAVIN2 CBFA2T3 CBL CBX2 CBX4 CCDC22 CCDC32 CCDC80 CCDC86 CCDC88B CCDC88C CCNA2 CCND1 CCND2 CCND3 CCNDBP1 CD163L1 CD24 CD3D CD44 CD47 CD53 CD55 CD69 CD84 CD9 CD93 CDAN1 CDC42BPA CDC42BPG CDC42EP1 CDCA7 CDCP1 CDH24 CDIN1 CDKN1B CEBPD CEBPE CELF2 CEMP1 CEP164 CEP170 CEP19 CEP68 CEP85L CERK CERT1 CETN2 CFAP184 CFAP210 CFAP298 CFAP95 CFH CFI CHD7 CHST12 CHST2 CHST3 CITED2 CLCN3 CLCN4 CLCN5 CLIC2 CLIP2 CLSTN3 CMAS CMBL CMPK2 CMTM6 CMTM7 CNKSR3 CNN2 CNOT12 CNRIP1 CNTROB COL18A1 COL6A5 COLGALT2 COPRS COQ8A CORO2A COX19 COX6A1 COX6B1 COX7A2L COX7B COXFA4 CPEB4 CPLX1 CPOX CPPED1 CPQ CPT1A CPXM1 CR1L CRB2 CRCP CREG1 CRELD2 CRIM1 CRYM CSF1 CTDP1 CTNNAL1 CTSB CTSH CTSL CTSZ CTTNBP2 CTXN1 CYB561A3 CYB5R5 CYBB CYBRD1 CYP17A1 CYP3A5 D2HGDH DAB2 DAPP1 DBN1 DCAF12 DCAF4 DCBLD2 DCXR DDHD2 DDIT4 DEF6 DES DET1 DHFR DHRS11 DHRS13 DHRS3 DHTKD1 DHX16 DIAPH1 DICER1 DLC1 DLG4 DLK1 DLST DLX4 DMTN DNAJA2 DNAJB2 DNAJC6 DOK3 DOLPP1 DPF3 DRC4 DTL DUSP1 DUSP10 DUSP5 DVL1 DYSF E2F2 E2F7 EEA1 EED EEF1AKMT4 EEF2K EEIG2 EFHD1 EFHD2 EFL1 EFNA3 EGLN3 EGR1 EIF2AK1 ELL2 ELOVL5 ELOVL7 ELP5 EMILIN2 EMP2 ENC1 ENDOD1 ENG ENKD1 ENO2 ENPP3 ENTPD7 EPAS1 EPB41 EPB42 EPCAM EPHB4 EPHB6 EPOR EPX ERBB3 ERCC2 EREG ERMAP ERO1A ERP44 ERV3-1 ESPN ETV4 ETV5 ETV6 EVA1B EVI2B EXOC2 EXOC3L4 EZH1 F2RL3 FABP5 FADS3 FAH FAIM2 FAM111A FAM117A FAM171A1 FAM178B FAM20B FAM216A FAM3C FAM78B FAM89A FAM89B FAM91A1 FASTKD3 FAT1 FAXDC2 FBLN2 FBXL19 FBXO16 FBXO27 FBXO41 FBXO46 FCGR2A FCHO1 FDX1 FECH FEV FEZ1 FGF18 FGF2 FGFR3 FHIP2A FHL2 FHOD1 FIG4 FJX1 FKBP4 FLOT1 FLOT2 FLT1 FLT4 FMNL1 FN3K FNBP1 FNBP1L FNDC10 FNDC3A FNDC3B FNIP2 FOS FOSL1 FOXH1 FOXL2 FOXO3 FOXO6 FRAT2 FRMD4A FRRS1 FRY FSD2 FTH1 FTL FURIN FUT8 FYB1 FYN FZD4 FZD5 FZD7 GAB1 GAB2 GABBR1 GABRE GAD1 GADD45A GAL3ST2 GALM GALNT1 GALNT10 GATA2 GCAT GDF15 GEM GEMIN8 GFI1 GFI1B GIPR GJD3 GLB1 GLB1L2 GLCE GLIPR2 GLO1 GLUL GM2A GMCL1 GMFG GNAQ GNG12 GOLM1 GON7 GP1BB GP6 GPAA1 GPAT3 GPCPD1 GPHN GPR146 GPR85 GPRC5C GPRC5D GPX4 GRAMD4 GRAP2 GRK3 GRPEL1 GSTP1 GTF2H5 GTF2I GUK1 GYPA GYPB GYPC GYPE H1-10 H1-2 H2AC11 H2AC13 H2AC18 H2AC19 H2AC25 H2AC6 H2BC11 H2BC12 H2BC17 H2BC21 H2BC9 H3-3A H3-3B H3C10 H4C15 H4C5 H4C8 H4C9 HAUS5 HBA1 HBA2 HBD HBE1 HBG1 HBG2 HBM HBS1L HBZ HCN3 HDAC7 HDHD3 HEMGN HEPACAM2 HES1 HES6 HEY1 HIPK2 HIVEP2 HLA-E HMBS HMGCL HMOX2 HOMEZ HOXC12 HOXC13 HPCAL1 HPCAL4 HPGD HSPA6 HSPB1 HSPG2 HYLS1 ICAM2 ICAM3 ICAM4 ID1 ID3 IER2 IER3 IFT57 IGFBP4 IGSF1 IKZF2 IL13RA1 IL1A IL23A IL33R IL40 IL4R IL6 IL6ST IL9R ILKAP IMPDH1 INHA INKA1 INPP1 INPP4A INTS10 INTS13 IQCE IQGAP3 IRF1 IRF2BP2 IRF2BPL IRS2 ISYNA1 ITGA4 ITGA5 ITGB1 ITGB7 ITPKA ITPR1 ITPRID2 JADE2 JAG2 JAML KAT2B KAZALD1 KAZN KBTBD8 KCNC3 KCNE3 KCNH2 KCNJ8 KCNK5 KCNN3 KCNN4 KCTD10 KCTD15 KCTD7 KDM5B KEL KIAA0513 KIAA1549 KIF3A KIF5A KIT KLF1 KLF13 KLF3 KLF9 KLHDC8A KLHDC8B KLHL22 KLHL32 KREMEN2 KRT8 KSR1 KYNU LAMTOR3 LAMTOR5 LBH LCA5L LCP1 LCP2 LDLR LDLRAD2 LDLRAD3 LEO1 LEPROT LGALS1 LGALS12 LGMN LGR4 LHFPL2 LIMA1 LIMS1 LINGO1 LITAF LMNB1 LMOD1 LONRF1 LPCAT1 LPCAT2 LRFN4 LRIG3 LRP1 LRP12 LRP5 LRRC63 LRRC75A LRRC8B LRRC8C LRRC8D LSG1 LTBP1 LTV1 LY6E LYN LYSMD2 MACC1 MACF1 MACROH2A1 MAGED2 MALT1 MAN1A1 MAN2A2 MANEA MANSC1 MAP7D1 MAP7D3 MAPK1 MAPK11 MAPK4 MAPRE3 MATK MBD2 MCRIP2 MCU MCUB MDGA1 MEAF6 MED13L MED20 MED30 MEIS1 MEIS2 METRNL METTL4 MEX3A MFSD2B MFSD6 MIA2 MICAL2 MICALL1 MIF MILR1 MIMS2 MITF MLKL MLXIPL MMP15 MOB1B MOK MPDU1 MPP1 MRAP2 MRAS MRC2 MRGBP MRO MRPL16 MRPL37 MRPS10 MRS2 MS4A2 MS4A3 MS4A4E MTCL1 MTDH MTERF2 MTM1 MTURN MUC16 MXD4 MXI1 MYADM MYB MYC MYCBP2 MYCL MYEOV MYL4 MYLK3 MYO16 MYO18A MYO18B MYO3B MYPOP NAAA NAB2 NACC2 NAP1L5 NAPRT NARF NAV1 NAV2 NBAS NBPF1 NCOA4 NCS1 NDRG2 NDUFA11 NDUFA7 NDUFAF2 NDUFAF6 NECAP2 NEFH NEK3 NEK4 NEK6 NENF NEO1 NEU1 NFASC NFE2L2 NFE2L3 NFKB1 NFKBIA NIBAN2 NLRC5 NMNAT3 NMU NNT NOP16 NOSTRIN NOTCH1 NOX5 NPRL3 NPTXR NPW NPY1R NQO1 NR5A1 NR6A1 NRAS NRROS NSL1 NT5DC4 NTS NUCB2 NUDT4 NUFIP1 NUSAP1 NXN OAT OAZ2 OBSL1 OGG1 OPTN OR10Z1 OR2AT4 OR2B6 OSBP2 OSBPL3 OSBPL6 OTULINL OVOL2 P2RX1 P2RX5 PABIR3 PACSIN1 PACSIN3 PAGR1 PAK1 PALD1 PAN2 PAQR9 PARP14 PBX1 PCMTD2 PCSK9 PCTP PCYT2 PDCD7 PDE4DIP PDE9A PDIA4 PDZD8 PER1 PER2 PGM2L1 PHACTR2 PHF7 PHGDH PHLDA2 PI4K2A PI4K2B PIGBOS1 PIGQ PIK3AP1 PIK3CB PIP4K2A PIP5K1A PITX1 PKDCC PKLR PKM PLA2G6 PLAAT3 PLAU PLCL1 PLD1 PLEKHA7 PLEKHO1 PLIN2 PLIN3 PLPPR2 PLPPR3 PLXNA2 PLXNA4 PLXNC1 PMM2 PMP22 PNMT PNP PODXL POF1B POLG2 POLR3G POMT1 POU3F2 POU6F2 PPARA PPID PPM1H PPM1K PPOX PPP1R14C PPP1R16B PPP1R18 PPP1R26 PPP2R5A PPP3CA PRDM11 PRDX5 PRELID3A PRG2 PRKACB PRKCB PRKCE PROX1 PRR29 PRR5 PRSS23 PRX PRXL2A PRXL2B PSAP PSEN2 PSMB8 PTAR1 PTGFRN PTGR3 PTGS1 PTK2B PTPN7 PTPRB PTPRC PTPRF PTTG1 PTTG1IP PWWP2B PXMP2 QTRT2 R3HDM4 RAB31 RAB33B RAB3D RAB3IL1 RAB3IP RAB6B RAB8B RALB RALBP1 RAP1GAP RAP2B RASA1 RASA3 RASGRP2 RAVER2 RBBP9 RBM20 RBM34 RBM38 RBMS1 RBP5 RCN1 RCN3 RCSD1 REEP6 RELN RESF1 REXO2 RFESD RFX5 RFX7 RGS12 RGS14 RGS19 RHAG RHBDD1 RHCE RHD RHOT1 RHOXF2 RHOXF2B RILPL2 RIMS3 RIOK3 RIPOR1 RIPOR3 RLN3 RNASET2 RNF113A RNF123 RNF125 RNF130 RNF144A RNF145 RNF187 RNF216 RNF217 RNPS1 ROBO2 RPLP0 RPS27 RPS6KA5 RRAGC RRBP1 RRM1 RRM2 RSAD2 RSRC1 RUSF1 RUVBL2 S100A13 SACK1A SALL2 SAMD1 SAMD15 SAMD4B SCAND3 SCARB1 SDC2 SDC4 SDE2 SELENOI SEMA4C SEMA6B SEMA7A SEPHS2 SERINC5 SERPINB9 SERPINF1 SESN3 SETD1A SETD7 SFXN5 SGIP1 SGK1 SGMS1 SH2B3 SH3BGRL SH3BGRL2 SH3BP5 SH3GLB2 SH3PXD2A SHC2 SHLD1 SHROOM1 SIAH2 SIGLEC10 SIPA1L1 SIX1 SKA1 SKA2 SKAP2 SLC10A4 SLC11A2 SLC17A5 SLC1A4 SLC22A23 SLC22A4 SLC22A5 SLC25A16 SLC25A17 SLC25A22 SLC25A24 SLC25A32 SLC25A37 SLC25A39 SLC25A42 SLC26A2 SLC29A1 SLC2A1 SLC30A1 SLC30A10 SLC30A4 SLC30A9 SLC35F2 SLC37A1 SLC37A4 SLC38A2 SLC38A5 SLC39A14 SLC39A8 SLC40A1 SLC44A2 SLC4A1 SLC4A7 SLC6A19 SLC6A6 SLC6A9 SLC7A11 SLC7A8 SLC9A5 SLCO1A2 SLCO2B1 SLCO4A1 SLFN14 SMAGP SMAP2 SMARCA1 SMARCA2 SMCO4 SMIM1 SMIM3 SMURF2 SNAI1 SNAP23 SNAP29 SNAPC1 SNAPC4 SNCA SNCG SNPH SNTA1 SNX5 SOCS1 SOCS2 SORBS1 SORD SOS1 SOX12 SOX18 SOX4 SP6 SPAG9 SPARC SPATA9 SPATC1L SPATS2L SPC25 SPIRE1 SPMIP8 SPN SPRY1 SPRY4 SPTA1 SPTAN1 SPTB SPTBN1 SPTBN2 SQLE SREBF2 SRF SRGN SRPX2 ST3GAL5 ST6GALNAC1 ST8SIA6 STAC3 STAR STARD8 STAT2 STAT5A STBD1 STING1 STK26 STK32C STOML1 STON2 STRIP2 STX7 STXBP6 SUSD3 SYF2 SYNGR1 SYNGR2 SYP SYTL2 SYTL4 TAC3 TADA3 TAF4B TAF9B TAFA2 TAL1 TANGO2 TAP1 TBC1D10A TBC1D12 TBC1D2 TBC1D9B TBX1 TBXA2R TCEAL7 TCEAL8 TCEAL9 TCF19 TCF4 TDRKH TEAD2 TECPR1 TENT5C TESC TESMIN TESPA1 TEX30 TF TFAP2B TFAP4 TFDP2 TFEB TGFBR1 TGIF1 TGM2 THAP2 THAP4 THBD THBS1 THRA TINAGL1 TJP2 TK1 TKFC TLCD4 TLE2 TLNRD1 TM6SF1 TM7SF2 TMBIM1 TMC6 TMCC2 TMCC3 TMCO6 TMEM109 TMEM135 TMEM14B TMEM200B TMEM230 TMEM256 TMEM273 TMEM51 TMEM63B TMEM65 TMEM9 TMEM9B TMOD1 TMOD2 TMPRSS4 TMSB10 TMT1A TNFAIP8 TNFRSF10B TNFRSF1A TNFRSF8 TNIP2 TNNI3 TNNT1 TNRC18 TNS1 TOP2B TOX TP53INP2 TPK1 TPM4 TRAF5 TRAM2 TRAPPC2B TREML2 TRIB2 TRIB3 TRIM22 TRIM26 TRIM59 TRIM6 TRIM6-TRIM34 TRIM63 TRIM69 TRIO TRMT1 TRMT10C TRPV2 TSHZ1 TSPAN13 TSPAN14 TSPAN17 TSPAN32 TSPAN5 TSPAN6 TSPYL4 TSTD2 TTC8 TTPAL TUBA4A TUBB1 TUBB2B TUBB3 TXN2 TXNDC12 TXNDC17 TXNDC2 TXNIP UBE2H UBE2L6 UBXN10 UCP2 UHMK1 UNC13A UQCR10 UROD UROS UTP11 UTRN VAPA VASP VAV1 VCL VIM VNN1 VPS11 VPS37B VPS50 VSTM4 WAS WDFY2 WDR1 WDR19 WDR35 WDR44 WIPF3 WIPI1 WNK4 WNT5B WRN WRNIP1 WT1 XK XKR3 YBX3 YPEL2 YPEL3 YPEL5 ZBED8 ZBTB46 ZC3H12C ZC3HAV1 ZCCHC14 ZCWPW1 ZDHHC14 ZDHHC20 ZDHHC4 ZFPM1 ZFTA ZFTRAF1 ZKSCAN3 ZMYND8 ZNF117 ZNF138 ZNF217 ZNF273 ZNF318 ZNF331 ZNF395 ZNF431 ZNF521 ZNF530 ZNF547 ZNF672 ZNF675 ZNF692 ZNF706 ZNF726 ZNF749 ZNF76 ZNF768 ZNF772 ZNF777 ZSCAN9 ZYX
Column: NIHMS1544763-supplement-5.xlsx-MYB_Combined-MYB_Combined_sgRNA; NIHMS1544763-supplement-5.xlsx-MYB_Individual-MYB_sgRNA-1; NIHMS1544763-supplement-5.xlsx-MYB_Individual-MYB_sgRNA-2; NIHMS1544763-supplement-5.xlsx-MYB_Individual-MYB_sgRNA-3; NIHMS1544763-supplement-5.xlsx-MYB_Individual-MYB_sgRNA-4; and 6 more
Caption: secondary hits are consistent with those obtained from bulk RNA-seq validation experiments (Figure S1G; **Table S4**)

Paper: PMC6904118
